Paper: PMC13523839
Gene lists read by software from the paper's tables and supplementary files (Rummagene). Names were converted to human gene symbols, whatever the organism studied; row order is not kept.

Column: mmc1.pdf-2-Name
Genes (21): CLEC14A, ANKRD29, RAMP2, HOXD9, CAVIN2, MMRN2, SOX18, NOSTRIN, UCP1, HOXD8, PDE4A, PDCD1LG2, COXFA4L2, LPL, EGFL7, RAPGEF3, KDR, ADIPOQ, TIMP4, ADH1B, TFAP2A

Column: mmc1.pdf-2-Name_1
Genes (27): RAB30, SEC11C, CD79B, ANKRD28, BANK1, MS4A1, CD19, LGALSL, TNFRSF17, TRIB1, ERN1, DUSP5, ITM2C, FAM107B, APOBEC3A, SLAMF7, CD79A, PELI1, C2orf42, CCPG1, MZB1, TCL1A, CD27, VOPP1, SLAMF1, CLECL1, DNAAF1

Column: mmc1.pdf-2-Name_2
Genes (33): LRRC15, LDHB, CCND1, AR, CXCL12, ZEB1, CENPF, CEACAM6, ESR1, GATA3, MDM2, PTGDS, S100A4, TACSTD2, CAV1, EGFR, CDH1, PGR, APOBEC3B, SNAI1, KIT, SCD, SFRP1, FOXA1, ZEB2, TCF4, RUNX1, MKI67, ERBB2, TOP2A, ABCC11, KRT7, PCLAF

Column: mmc1.pdf-2-Name_3
Genes (51): DMKN, SQLE, LYPD3, MYO5B, USP53, CCDC6, PIGR, SERHL2, S100A14, TCIM, BACE2, TRAPPC3, FASN, OCIAD2, MLPH, CD9, EIF4EBP1, HPX, HOOK2, ENAH, SMS, JUP, ADAM9, C5orf46, CDC42EP1, DAPK3, TOMM7, SLC5A6, SCGB2A1, HMGA1, SERPINA3, ALDH1A3, SH3YL1, PTRHD1, KRT23, DNTTIP1, SRPK1, ZNF562, SVIL, DSC2, CTTN, AQP3, TPD52, COXFA4L3, OPRPN, TMEM147, AGR3, SDC4, SLC25A37, FLNB, CLIC6

Column: mmc1.pdf-3-Name
Genes (15): DST, KARS1, C6orf132, MYLK, DSP, KLF5, KRT6B, KRT5, OXTR, TRAF4, GLIPR1, TUBB2B, NARS1, ACTG2, PTN

Column: mmc1.pdf-3-Name_1
Genes (43): CYRIA, S100A8, TPSAB1, LYZ, FCER1A, SPIB, MAP3K8, LPXN, PTPRC, C1QA, APOC1, CD86, CXCL16, ITGAM, CD83, CD14, CLEC9A, SEC24A, SERPINB9, LY86, BASP1, IL2RG, PPARG, CD80, FGL2, PLD4, CX3CR1, CTSG, CPA3, LILRA4, ADGRE5, CD68, CXCL5, CD163, IGSF6, C1QC, AIF1, MRC1, FCGR3A, MNDA, IL3RA, ITGAX, GJB2

Column: mmc1.pdf-3-Name_2
Genes (45): PIM1, FSTL3, MYH11, CRISPLD2, CD93, KRT14, VWF, TCEAL7, PDGFRA, LARS1, ANGPT2, CCL8, THAP2, ESM1, MUC6, WARS1, AKR1C3, PDGFRB, MMP12, SSTR2, AKR1C1, FOXC2, CTH, ANKRD30A, DPT, IGF1, AQP1, MMP2, KRT8, PDK4, LUM, AVPR1A, EPCAM, MMP1, STC1, CCDC80, PECAM1, ACTA2, TIFA, SFRP4, POSTN, MYBPC1, SOX17, TAC1, FBLN1

Column: mmc1.pdf-3-Name_3
Genes (43): NKG7, TUBA4A, PRF1, KLRF1, LTB, CYTIP, SMAP2, PDCD1, CD4, CTLA4, CEACAM8, KLRB1, FCER1G, CCR7, CXCR4, HAVCR2, CD274, IL7R, FOXP3, GPR183, TENT5C, GNLY, TCF7, CD3G, RTKN2, CD69, TIGIT, SELL, RORC, CCL5, GZMA, CD247, KLRC1, DUSP2, LAG3, CD3E, IL2RA, PRDM1, GZMK, NCAM1, RHOH, KLRD1, CD8A
